Paper: PMC11973068
Gene lists read by software from the paper's tables and supplementary files (Rummagene). Names were converted to human gene symbols, whatever the organism studied; row order is not kept.

Column: fimmu-16-1558139.nxml-Table_2-Gene
Genes (11): AIF1, C1QA, CD14, CYBB, FCER1G, HLA-DPA1, ITGB2, LAPTM5, PYCARD, SPI1, TYROBP

Column: DataSheet1.docx-0-Gene
Genes (45): APIP, BAK1, BAX, CASP3, CASP5, CASP6, CASP9, CHMP2A, CHMP2B, CHMP3, CHMP4A, CHMP4B, CHMP4C, CHMP6, CHMP7, CYCS, DHX9, ELANE, GPX4, GZMA, HMGB1, IL18, IL1A, IL1B, IL6, IRF1, IRF2, NAIP, NLRP2, NLRP3, NLRP6, NLRP7, NLRP9, NOD1, NOD2, PJVK, PLCG1, PRKACA, PYCARD, SCAF11, TIRAP, TNF, TP53, TP63, ZBP1

Column: DataSheet1.docx-1-Gene; DataSheet1.docx-1-symbol
Genes (124): ABI3BP, ADAMTS1, AIF1, AK1, ALOX5AP, ANGPTL2, ANGPTL4, AXL, BLVRB, C11orf96, C1QA, C1QB, C1QC, C1R, C1S, CALD1, CAV1, CCDC80, CCN1, CCN2, CD14, CD74, CD9, CDO1, CLU, COXFA4L2, CPVL, CRTAC1, CRYAB, CST3, CTSD, CTSS, CTSZ, CXCL1, CYBA, CYBB, DCN, DEFB1, DUSP1, ECRG4, EMB, ERRFI1, F13A1, FCER1G, FCGR2A, FCGR2B, FN1, FOLR2, GEM, GFPT2, GMFG, GPRC5A, GPX3, HAS1, HBEGF, HLA-DMA, HLA-DMB, HLA-DPA1, HLA-DRB1, HLA-DRB5, HSPA1A, HSPA1B, HTRA1, ID3, IGFBP5, IGFBP6, INHBA, ITGB2, LAPTM4A, LAPTM5, LDHA, LGMN, LUM, LYVE1, MARCO, MFAP4, MGP, MS4A6A, MT1A, MT1E, MT1M, MT1X, MT2A, MYC, NCF1, NNMT, PCOLCE2, PLA2G2A, PLAC9, POLR1F, PRELP, PRG4, PROCR, PTPRS, PYCARD, RGS16, RNASE1, SBDS, SDC2, SELENOM, SELENOP, SLC39A14, SLC40A1, SMIM14, SOCS3, SPARCL1, SPI1, STAB1, TGFBI, THBS4, TIMP3, TNFAIP6, TNXB, TPPP3, TXNIP, TYROBP, UAP1, UGDH, UGP2, VAMP8, VASN, VCAM1, VSIG4, YBX1

Column: DataSheet1.docx-2-Name
Genes (10): AIF1, C1QA, CD14, CYBB, FCER1G, HLA-DPA1, ITGB2, LAPTM5, SPI1, TYROBP

Column: DataSheet1.docx-3-Gene
Genes (6): C1QA, CD14, CYBB, FCER1G, HLA-DPA1, ITGB2
